Gene lists read by software from the paper's tables and supplementary files (Rummagene). Names were converted to human gene symbols, whatever the organism studied; row order is not kept.

Genes (60): MFGE8, SPRY2, ETV5, ASCL1, HES6, EOMES, SLC1A3, CCN2, JUNB, CXCL14, CXCR4, PTPRZ1, DAB1, BOC, INSM1, ACSBG1, MOXD1, FOS, NR2F2, TNC, ETV1, MKI67, CXCL12, NR4A1, CCN1, BMP7, MAFF, DIO2, DKK3, FAM107A, BCAN, HES1, TOP2A, NOG, ELAVL4, HOPX, SLC1A2, NRG1, S100B, SPARC, CRYAB, NEUROG2, E2F1, EGR1, LIFR, HTRA1, SPARCL1, FGFR2, IDH1, FBXO32, FGFR1, DLL1, PTN, EGFR, SPRY1, CDON, GFAP, KIF15, BTG1, FOSB
Column: pnas.2314802121.sd05.xlsx-Dataset_S5C-Dataset_S5C_Heat_map_of_select_gene_expression_in_oRG_and_tRG_cells_including_ERK_response_genes

Paper: PMC10990156
